Source: Rummagene, which extracts columns of genes from supplementary tables. Genes are given as human symbols even where the study used another organism, and not in the table's order.

Genes (1783): AAK1 AAMDC AARS2 AARSD1 AATF ABAT ABCB8 ABCC1 ABCD3 ABCF3 ABHD10 ABI1 ABI2 ABLIM1 ABRACL ACACA ACAD8 ACAD9 ACADM ACADSB ACADVL ACOT7 ACOT8 ACOX1 ACOX3 ACSF2 ACSS3 ACTA1 ACTB ACTG1 ACTN1 ACTN4 ACTR1B ACTR2 ACTR3 ACYP2 ADA ADD1 ADD3 ADISSP ADK ADPRS ADRM1 ADSL AFAP1L2 AFDN AGAP3 AGFG1 AGFG2 AGK AGL AGO2 AGPAT1 AGPS AGRN AHCYL1 AHCYL2 AHDC1 AHNAK2 AHSA1 AIF1L AIFM1 AIFM2 AK1 AK2 AK3 AKAP12 AKR1A1 AKR7A2 AKT1 AKT1S1 ALDH16A1 ALDH2 ALDH4A1 ALDH5A1 ALDH6A1 ALDH7A1 ALDH9A1 ALDOC ALG2 ALG3 ALG6 ALYREF AMPD2 ANKFY1 ANP32B ANXA2 ANXA3 ANXA5 ANXA6 ANXA7 AP1B1 AP2A1 AP2M1 AP3D1 AP3S1 APEH APEX1 APOE APP AQR ARAF ARAP1 ARF1 ARFGAP1 ARHGAP35 ARHGAP5 ARHGDIA ARHGEF1 ARHGEF11 ARHGEF16 ARHGEF2 ARHGEF40 ARHGEF5 ARID1A ARIH1 ARL2 ARL3 ARL6IP5 ARMC1 ARMC10 ARMC6 ARPC1B ARPC2 ARPC3 ARPC4 ARPC5 ARSB ASAP1 ASDURF ASNS ASPH ASPSCR1 ASS1 ATAD3A ATG4B ATOX1 ATP13A1 ATP2B4 ATP5MF ATP5MG ATP5PO ATP6AP1 ATP6V1B1 ATP6V1B2 ATP6V1D ATPAF2 ATXN10 AUP1 B3GLCT B4GALT1 BACC1 BAD BAG2 BCAM BCAR3 BCAS2 BCAT1 BCCIP BCKDHA BCKDHB BCL2L1 BCL7C BCS1L BDH1 BDH2 BID BIRC6 BKGD BLOC1S2 BMP2K BMS1 BOLA1 BOP1 BPHL BPNT1 BRI3BP BRIX1 BRK1 BROX BTAF1 BTF3 BTF3L4 BUB3 BUD31 BYSL BZW1 C11orf98 C19orf33 C1GALT1C1 C1QBP C1orf122 C1orf198 C5orf15 C8orf33 C8orf82 C9orf50 CA8 CACNA2D1 CACYBP CAD CALD1 CALU CAP1 CAP2 CAPN2 CAPN7 CAPNS1 CAPS CAPZA1 CAPZA2 CAPZB CARHSP1 CARM1 CARMIL1 CASP7 CASTOR2 CAT CC2D1A CCAR1 CCAR2 CCDC22 CCDC47 CCDC9 CCNY CCS CCT8 CD109 CD2AP CD44 CD59 CD81 CD82 CDC27 CDC37 CDC42BPA CDC50A CDC5L CDH6 CDIPT CDK1 CDK4 CDK5 CDK7 CDK9 CDKN2AIP CEBPZ CEP131 CEP250 CEP41 CEP43 CFL1 CFL2 CGGBP1 CHCHD3 CHD1L CHID1 CHLSN CHORDC1 CHTF18 CIAO1 CIAPIN1 CISD2 CKAP2 CKAP4 CLGN CLIC4 CLN5 CLP1 CLPB CLPTM1 CLPX CLTB CNN2 CNN3 CNOT1 CNOT11 CNOT12 CNOT9 CNPY2 CNTNAP4 COA4 COA6 COG2 COG3 COG5 COG6 COG7 COIL COL18A1 COL26A1 COL3A1 COMMD4 COMT COPA COPB1 COPB2 COPE COPG1 COPS6 COPS7A COPS7B COQ8B CORO1A CORO1B CORO7 COX15 COX7A2 COX7A2L CP CPNE3 CPSF1 CPSF2 CPSF3 CPT2 CRABP1 CRABP2 CRAT CREG1 CRELD1 CRIP2 CRK CRNKL1 CRTAP CRTC2 CSDE1 CSNK2A1 CSNK2A2 CSNK2B CSRP1 CSRP2 CSTF2 CTBP1 CTIF CTNNA1 CTNNB1 CTNNBL1 CTNND1 CTSA CTSC CUL2 CUL5 CUL7 CWF19L1 CYB5R1 CYB5R3 CYC1 CYCS CYFIP1 CYP51A1 CYRIB CZIB DACH1 DAD1 DAP DBN1 DBT DCAF6 DCAF7 DCAF8 DDAH1 DDAH2 DDB1 DDOST DDX1 DDX18 DDX19A DDX21 DDX24 DDX27 DDX39A DDX3X DDX42 DDX47 DDX5 DDX50 DDX52 DDX56 DECR1 DERL1 DERL2 DGKA DGLUCY DHCR24 DHFR DHPS DHRS1 DHRS7B DHTKD1 DHX16 DHX38 DIABLO DIAPH1 DLD DLGAP4 DLST DNAAF10 DNAJA1 DNAJA2 DNAJA3 DNAJB1 DNAJB2 DNAJB4 DNAJB6 DNAJC10 DNAJC30 DNAJC6 DNAJC7 DNAJC8 DNAJC9 DNASE2 DNMT1 DNPEP DNTTIP2 DOCK7 DPF2 DPP3 DPP7 DSCC1 DSG2 DSP DTD1 DUT DVL2 DYNLRB1 EARS2 EBNA1BP2 EBP ECHDC1 ECI1 ECPAS EDC4 EEF1D EFL1 EFNB1 EFTUD2 EIF1 EIF1AX EIF2AK2 EIF2B1 EIF2S1 EIF2S2 EIF2S3 EIF3A EIF3B EIF3C EIF3D EIF3E EIF3F EIF3G EIF3H EIF3I EIF3K EIF3L EIF3M EIF4A3 EIF4B EIF4G2 EIF4G3 EIF5 ELMO2 ELOB ELOC ELP1 ELP3 EMC1 EMC3 EMC7 EMD EMG1 EML2 EML4 EMP3 EMX2 ENAH ENDOD1 ENO1 ENO3 ENSA EPB41L1 EPB41L5 EPN1 EPPK1 EPS15 EPS8L2 ERAL1 ERGIC1 ERI3 ERLIN1 ERMP1 ERO1A ESYT2 EXOSC4 EXOSC5 EXOSC9 EYA4 FABP3 FABP5 FAF1 FAHD2A FAM107B FAM162A FAM20B FAM3C FASN FAU FBLIM1 FBXL20 FBXO22 FBXO4 FBXO7 FCHO2 FDPS FHL3 FIP1L1 FIS1 FKBP10 FKBP11 FKBP2 FKBP5 FKBP7 FKBP9 FLAD1 FLNA FLNC FN1 FNBP1L FOXRED1 FRG1 FRMD8 FTSJ3 FXR2 FYTTD1 FZD6 G3BP1 GAA GABARAPL2 GALM GALNS GALT GAMT GANAB GARS1 GATB GATD1 GATM GBA1 GBP1 GBP2 GCA GCC2 GCDH GCLC GCN1 GCSH GEMIN5 GFPT1 GFUS GGA2 GGCX GGH GGPS1 GHITM GID8 GINS3 GLIPR2 GLO1 GLOD4 GLRX3 GLRX5 GLTP GLUD1 GLUL GMDS GMPPA GMPPB GMPR GMPR2 GNAI1 GNAI2 GNAS GNB1 GNE GNG12 GNL2 GNL3 GOLIM4 GOLPH3L GORASP2 GOSR1 GPAA1 GPC4 GPD1L GPD2 GPHN GPI GPKOW GPR107 GPS1 GPX1 GPX4 GPX8 GRAMD2B GRB10 GRWD1 GSK3A GSN GSS GSTK1 GSTM2 GSTM3 GSTM4 GSTO1 GSTZ1 GTF2I GTPBP4 GTSE1 GUK1 H1-10 H1-5 H2BC1 H2BC26 H4C1 H6PD HADH HADHA HADHB HAGH HARS2 HBS1L HCCS HCFC1 HDAC1 HDGF HDLBP HEATR1 HEATR5A HELZ2 HEXB HEXIM1 HGD HGH1 HGS HIBADH HIBCH HIF1AN HK1 HKDC1 HMGA1 HMGB3 HMGCL HNRNPA1 HNRNPAB HNRNPF HNRNPH1 HNRNPH3 HNRNPUL1 HOOK1 HP1BP3 HPRT1 HSD17B12 HSD17B4 HSP90AA1 HSP90AB1 HSPA2 HSPD1 HSPE1 HSPG2 HUWE1 HYOU1 IARS2 ICMT IDE IDH2 IDI1 IER3IP1 IFI44 IFT22 IGF2R IGFBP7 IK IL1RAP IMMT IMP3 IMPA1 INPP5K INPPL1 INTS13 IPO5 IPO7 IPO9 IRGQ ISCA1 ISG15 ISOC2 ISY1 ITGAV ITGB5 ITPA ITPR2 ITPR3 ITSN1 ITSN2 IVD JMJD6 JPT1 KARS1 KDELR1 KDSR KHDRBS3 KIAA1217 KIF11 KIF1B KIF23 KIF2A KIF5B KIFC1 KIRREL1 KLC4 KLK6 KNTC1 KPNA2 KPNA6 KPNB1 KRAS KRR1 KRT17 KRT18 KRT8 KRTCAP2 KYAT3 L1CAM LAD1 LAMA5 LAMB1 LAMB2 LAMC1 LAMTOR2 LANCL2 LAP3 LARP1 LARP4 LARS2 LBH LDHA LEMD2 LGALS3 LGALS3BP LHPP LIG3 LIMCH1 LIMS1 LIPA LLGL1 LMAN2L LMNA LMNB1 LMO7 LNPEP LNPK LPCAT1 LPP LRBA LRPAP1 LRRC14 LRRC59 LSG1 LSM14B LSS LTV1 LUC7L2 LYPLA2 LZIC MACF1 MACROD1 MAGED1 MAGOHB MAGT1 MAK16 MAN2B1 MAP2 MAP4 MAP7D1 MAPK3 MAPRE1 MARCKS MARK2 MAT2A MAU2 MCAM MCAT MCCC1 MCCC2 MCMBP MCU MDH2 MDK MECR MED1 MED23 MED25 MEMO1 METAP2 METTL13 METTL2B MFN2 MGST2 MGST3 MIA3 MICALL1 MICALL2 MID1 MIER1 MINK1 MIPEP MKI67 MLST8 MMS19 MMUT MOB4 MOGS MOV10 MPDU1 MPDZ MPG MPI MRE11 MROH1 MRPL12 MRPL24 MRPL37 MRPS21 MRPS30 MRPS31 MRPS33 MRPS35 MRPS5 MRTO4 MSLN MSN MT-ATP6 MT-CO1 MT-CO2 MT-CYB MTCH1 MTCH2 MTDH MTFR1L MTHFD1 MTHFD1L MTHFS MTOR MTPN MTREX MTX1 MTX2 MX1 MXRA7 MYCBP MYG1 MYH10 MYH11 MYH9 MYL6 MYL6B MYL9 MYLK MYO1C MZT2A NACA NACC1 NADK2 NAGA NAGK NAGLU NAP1L1 NAPA NARS1 NAT10 NAT14 NAXE NCDN NCEH1 NCOA7 NCSTN NDC80 NDRG1 NDRG2 NDUFA10 NDUFA11 NDUFA12 NDUFA13 NDUFA2 NDUFA5 NDUFA8 NDUFA9 NDUFAB1 NDUFAF3 NDUFAF7 NDUFB3 NDUFB4 NDUFB8 NDUFC2 NDUFS1 NDUFS2 NDUFS3 NDUFS4 NDUFS5 NDUFS6 NDUFS7 NDUFS8 NDUFV1 NDUFV2 NECAP2 NECTIN2 NEDD8 NEK7 NENF NEU1 NEXN NF1 NFXL1 NHERF1 NHERF2 NHLRC2 NHSL3 NIF3L1 NIFK NIP7 NIPSNAP1 NIPSNAP2 NKRF NLE1 NLRP2 NME1 NMNAT1 NNMT NOB1 NOC2L NOC4L NOL10 NOL11 NOL6 NOL7 NOLC1 NOP2 NOSIP NPC1 NPLOC4 NPM1 NPM3 NPTN NR2C2AP NRAS NRBP2 NRDC NSDHL NSFL1C NSMCE3 NSUN4 NSUN5 NUB1 NUBPL NUCB1 NUCB2 NUDCD1 NUDCD2 NUDT2 NUDT3 NUFIP2 NUMBL NUP153 NUP37 NUP50 NUP88 NXN OCIAD2 OGFR OLA1 OPTN OR1M1 OSBPL2 OSTC OTUD6B OTUD7B OXCT1 OXR1 P3H1 P3H3 P3H4 P4HA1 P4HA2 P4HB PA2G4 PABPC1 PABPC4 PACS1 PAFAH1B1 PAFAH1B2 PAIP1 PAK1IP1 PAK4 PALLD PALMD PANK4 PAPSS1 PARD3 PARD6B PARK7 PARP10 PARP12 PARS2 PAWR PBDC1 PBK PBX1 PBXIP1 PC PCBP2 PCCB PCDH7 PCIF1 PCLAF PCM1 PCMT1 PCNA PCYOX1 PCYT1A PDAP1 PDCD11 PDCL PDE12 PDE6D PDHA1 PDHB PDHX PDIA4 PDIA5 PDLIM1 PDLIM2 PDLIM4 PDLIM5 PDLIM7 PDP1 PDPR PDRG1 PDS5A PDS5B PDXDC1 PDXK PEA15 PEF1 PELP1 PEPD PES1 PEX14 PEX16 PEX19 PFAS PFKL PFKM PFN2 PGD PGM3 PHIP PHLDB1 PHLDB2 PHPT1 PIEZO1 PIGK PIGS PIGT PIGU PIK3C3 PIK3CG PIN4 PIP4K2A PITHD1 PITPNA PITPNM1 PITRM1 PKLR PKN1 PKP2 PKP4 PLCG1 PLEC PLGRKT PLOD1 PLOD2 PLOD3 PLRG1 PLSCR3 PM20D2 PMM2 PMPCA PMPCB PNKP PNN PNO1 PNPLA6 PNPT1 PODXL POFUT1 POFUT2 POLD2 POLDIP3 POLR1A POLR1C POLR2A POLR2B POLR2G POLR2H POLR2J POLR2L POM121C PON2 PPA2 PPFIBP1 PPIB PPID PPM1G PPOX PPP1R10 PPP1R21 PPP1R7 PPP2R1B PPP2R2A PPP2R5A PPP3CA PPP4C PPP4R1 PPP4R3A PPP5C PQBP1 PRAMEF17 PRDX2 PRDX6 PREP PREPL PRKACA PRKACB PRKAG1 PRKAR1B PRKCA PRKD2 PRKDC PRKRA PRMT1 PROCR PRORP PRPF19 PRPF3 PRPF38A PRPF4 PRPF8 PRPS2 PRPSAP1 PRRC1 PRXL2B PSMB4 PSMB8 PSMC1 PSMC2 PSMC3 PSMC4 PSMC5 PSMC6 PSMD1 PSMD11 PSMD12 PSMD13 PSMD14 PSMD2 PSMD3 PSMD4 PSMD6 PSMD7 PSMD8 PSMD9 PSME3 PSMF1 PSMG1 PSMG2 PSPC1 PTBP3 PTDSS1 PTGES3 PTGFRN PTGR1 PTGS1 PTK2 PTK7 PTMS PTPN12 PTPN13 PTPN14 PTPN6 PTPRF PTPRJ PTRH2 PUF60 PUM3 PURA PUS1 PWP1 PWP2 PYCR3 PYGO2 QDPR QPCTL QPRT RAB10 RAB11B RAB12 RAB13 RAB1A RAB21 RAB2A RAB2B RAB35 RAB6B RAB8A RABAC1 RABEP1 RABGAP1 RABGAP1L RABGGTA RACGAP1 RACK1 RAI14 RALA RAN RANBP1 RANBP2 RANGAP1 RAP1GAP RAP1GDS1 RARS2 RASA1 RAVER1 RBBP4 RBBP7 RBM12 RBM14 RBM28 RBM34 RBM4 RBM8A RBMS1 RBMXL1 RBP1 RBPMS RBX1 RCC1L RCL1 RCN1 RCN2 RCN3 RDH13 RDX REEP5 RER1 REXO2 RFC2 RFC4 RFC5 RFT1 RHEB RHOT2 RICTOR RIF1 RIGI RIMOC1 RMDN1 RNASEH2B RNF2 RNF213 RNF214 RNF31 RNF40 RNH1 RNPEP RO60 RPA1 RPA2 RPA3 RPE RPF2 RPIA RPL10A RPL11 RPL12 RPL13 RPL13A RPL14 RPL17 RPL18 RPL18A RPL23 RPL23A RPL24 RPL27 RPL27A RPL28 RPL29 RPL31 RPL34 RPL35 RPL38 RPL4 RPL6 RPL7 RPL7A RPL7L1 RPL8 RPLP0 RPLP2 RPN2 RPRD1A RPRD1B RPS10 RPS11 RPS12 RPS13 RPS14 RPS16 RPS18 RPS19 RPS19BP1 RPS2 RPS20 RPS23 RPS25 RPS26 RPS27A RPS3 RPS3A RPS4X RPS5 RPS6 RPS6KA3 RPS6KB2 RPS7 RPS8 RPS9 RPSA RRAS RRM2 RRP1 RRP12 RRP15 RRP8 RRP9 RSBN1 RSL1D1 RTCA RTCB RTN3 RTRAF S100A1 S100A10 S100A11 S100A13 S100A4 SACS SAE1 SAMD9 SAMM50 SAP30BP SAR1A SARDH SARNP SARS2 SART1 SBDS SCARB2 SCFD1 SCO1 SCP2 SCPEP1 SCRIB SDCBP SDF4 SDHAF2 SEC13 SEC16A SEC23A SEC24A SEC24D SEC31A SELENBP1 SELENOF SELENOM SENP3 SEPTIN11 SEPTIN6 SEPTIN8 SERPINH1 SET SFN SFSWAP SFXN2 SFXN3 SGPL1 SGSH SH3BGRL SH3BGRL3 SH3PXD2B SHMT1 SHROOM3 SIRT3 SIRT5 SLC12A2 SLC1A3 SLC25A10 SLC25A11 SLC25A12 SLC25A13 SLC25A20 SLC25A22 SLC25A24 SLC25A4 SLC25A6 SLC26A2 SLC30A7 SLC35B2 SLC35E1 SLC37A3 SLC39A7 SLC3A2 SLC4A1AP SLC7A1 SLC7A5 SLIT2 SLIT3 SLK SMARCA1 SMARCA4 SMARCC1 SMARCE1 SMCHD1 SMG1 SMG6 SMG8 SMN1 SMNDC1 SMPDL3B SMU1 SNCG SND1 SNRNP200 SNRNP27 SNRNP70 SNRPD3 SNRPF SNTB1 SNU13 SNX17 SNX2 SNX27 SNX5 SOD1 SORBS1 SOX17 SPAG9 SPART SPATS2L SPDL1 SPNS1 SPR SPRYD4 SPTLC1 SPTLC2 SQLE SRGAP2 SRP14 SRP19 SRP54 SRP68 SRP72 SRR SRRT SRSF1 SRSF10 SRSF3 SRSF7 SRSF9 SSBP1 SSR1 STAG2 STAT1 STAU1 STBD1 STK3 STK38L STOM STOML2 STRN3 STRN4 STT3A STT3B STX12 STX5 STX7 SUB1 SUCLA2 SUCLG1 SUCLG2 SUGP1 SUGP2 SULT1A1 SUPV3L1 SURF4 SUSD2 SVIL SYAP1 SYNC SYNPO TACO1 TAF10 TAF15 TAF6 TAGLN TAGLN2 TANC1 TARS1 TARS2 TATDN1 TAX1BP3 TBC1D15 TBC1D9B TBCA TBCB TBCEL TBK1 TBL2 TBL3 TCF25 TCIRG1 TDP2 TES TEX264 TFG TGOLN2 TGS1 THADA THEM6 THNSL1 THOC2 THOP1 THY1 TIAL1 TIMM17B TIMP3 TJAP1 TLN1 TM7SF2 TM7SF3 TM9SF1 TM9SF2 TM9SF4 TMED1 TMED10 TMED4 TMED7 TMED9 TMEM100 TMEM109 TMEM11 TMEM126A TMEM14C TMEM167A TMEM175 TMEM179B TMEM201 TMEM245 TMEM263 TMEM33 TMEM59 TMEM65 TMOD1 TMPO TMT1B TMTC3 TMUB1 TMX1 TMX3 TNC TNPO1 TNPO2 TNS3 TOM1L2 TOMM40 TOR1AIP1 TP53 TP53BP2 TP53I11 TP53I3 TP53RK TPD52 TPD52L1 TPM1 TPM2 TPM3 TPM4 TPMT TPP1 TPT1 TRAP1 TRIM26 TRIM38 TRIOBP TRIP10 TRIP13 TRIP6 TRIR TRMT1 TRMT10C TRMT11 TRMT112 TRMT1L TRMT5 TRMT6 TRMT61B TRNT1 TSC2 TSC22D1 TSLIG3B TSPO TSPYL5 TSR1 TTC9C TUBA4A TUBA8 TUBB TUBB2B TUBG1 TUBGCP2 TUFM TWF1 TWF2 TXLNG TXNDC12 TXNDC5 TXNL1 TYMS U2AF1 U2SURP UACA UBA1 UBA2 UBA5 UBA7 UBAP2 UBE2G2 UBE2H UBE2S UBE2T UBE2V2 UBE3C UBE4B UBFD1 UBL4A UBL7 UBQLN2 UBXN4 UBXN7 UCHL3 UCK2 UFD1 UFM1 UFSP2 UGDH UGP2 UPF1 UPF3B UQCC1 UQCC2 UQCR10 UQCRB UQCRC1 UQCRC2 UQCRFS1 UQCRH UQCRQ URI1 UROD USO1 USP14 USP15 USP39 USP48 USP9X UTP14A UTP15 UTP18 UTP20 UTP25 UTP3 UTP4 VAMP2 VAMP3 VAMP7 VASN VASP VBP1 VCL VCPIP1 VDAC3 VKORC1 VKORC1L1 VMA21 VPS11 VPS13A VPS18 VPS26A VPS29 VPS35 VPS36 VPS37A VPS39 VPS45 VPS4B VPS50 VRK1 VWA8 WAPL WASF2 WASHC2A WASHC4 WASHC5 WBP11 WBP2 WDFY1 WDR1 WDR12 WDR3 WDR33 WDR36 WDR43 WDR6 WDR70 WDR74 WDR75 WFS1 WLS WT1 XAB2 XPNPEP1 XPNPEP3 XPO4 XPO7 XPOT XPR1 XRCC1 XRCC5 XRCC6 XRN2 YAP1 YBX1 YBX3 YPEL5 YWHAB YWHAE YWHAG YWHAZ YY1 ZC3H7B ZC3HAV1 ZC3HC1 ZCCHC8 ZFAND1 ZFAND4 ZHX1 ZHX2 ZNF207 ZNF280C ZNF428 ZNF622 ZNF706 ZYX ZZEF1
Column: 41598_2025_26913_MOESM1_ESM.xlsx-S1_KURAMOCHi_vs_other_cells-Unnamed_3

Genes (1099): AAK1 AATF ABCF1 ABI1 ABI2 ABL2 ABLIM1 ACACA ACTR2 ADAM9 ADAR ADD1 ADD3 ADGRG2 ADGRL2 ADGRL3 ADNP AFAP1L2 AFDN AFF1 AFTPH AGAP3 AGFG1 AHCTF1 AHDC1 AHNAK AHNAK2 AIF1L AJM1 AKAP1 AKAP12 AKAP13 AKAP17A AKAP5 AKAP6 AKIRIN2 AKNA AKR7A2 AKT2 ALDOA ALKBH5 ALYREF AMOTL1 AMOTL2 AMPD2 ANAPC1 ANAPC2 ANK2 ANKLE2 ANKRD11 ANKS1A ANLN ANXA2 AP3B1 APC APPL1 ARAP1 ARAP3 ARFGAP1 ARHGAP1 ARHGAP21 ARHGAP22 ARHGAP23 ARHGAP29 ARHGAP31 ARHGAP35 ARHGAP39 ARHGAP5 ARHGAP6 ARHGEF11 ARHGEF12 ARHGEF17 ARHGEF2 ARHGEF28 ARHGEF40 ARHGEF5 ARID1A ARK2N ARMC1 ARMC10 ARPC5L ARPP19 ARRB1 ARVCF ASAP1 ASPSCR1 ATAD5 ATAT1 ATF2 ATG2B ATG9A ATP13A3 ATP2B4 ATRX ATXN1 ATXN2 ATXN2L AUTS2 BABAM1 BACC1 BAG3 BAG6 BAIAP2 BAIAP2L2 BCAM BCAR1 BCAR3 BCAS3 BCL11A BCL2L12 BCL6 BCL9 BCOR BCR BMP2K BMS1 BNC2 BNIP3L BRAF BRAP BRCA2 BRD1 BRD2 BRWD3 BTF3 C11orf96 C14orf93 C1orf116 C1orf198 C1orf226 C2CD5 CAAP1 CABLES1 CAD CALD1 CAMK2G CAMSAP1 CAMSAP2 CAMSAP3 CAP1 CAPZB CARHSP1 CARMIL1 CARS1 CAST CAV1 CAVIN2 CBLB CBX5 CBX6 CC2D1A CCDC120 CCDC137 CCDC6 CCDC8 CCDC82 CCDC86 CCDC88A CCDC9 CCM2 CCNL1 CCNY CCNYL1 CCP110 CD2AP CD2BP2 CD44 CDC16 CDC42BPA CDC42EP1 CDC42EP3 CDC42EP4 CDC5L CDCA3 CDCA5 CDH6 CDK14 CDK16 CDK17 CDK18 CDR2L CELSR1 CEP131 CEP170 CEP170B CEP41 CEP43 CEP55 CEP76 CFAP97 CFL1 CHAF1A CHD1 CHD3 CHLSN CHMP2B CHMP7 CIC CIT CLASP2 CLCN7 CLDN3 CLIP1 CNKSR2 CNN3 CNOT12 COBLL1 COIL COPA COPRS CPAP CPEB4 CRACDL CRB2 CREBBP CRIP2 CRK CRTC2 CRYBG3 CSDC2 CSRP1 CTDP1 CTDSPL2 CTIF CTNNA2 CTNNB1 CTNND1 CTR9 CUEDC2 CUX1 CXADR CXCR4 CYBRD1 DAB2 DAB2IP DAG1 DAP DAPK3 DBN1 DBNL DBR1 DCDC2 DDA1 DDX10 DDX21 DDX24 DDX54 DENND1A DENR DHCR7 DHX29 DKC1 DLG5 DLGAP4 DLGAP5 DMD DNAJB6 DNAJC5 DNAJC6 DNMT1 DNTTIP2 DOCK4 DOCK6 DOCK7 DPYSL3 DSP DTD1 DTNA DYNC1LI1 DYNC1LI2 EAF1 EBAG9 EEF2 EEF2K EEPD1 EFNB1 EFNB3 EGFR EHBP1 EIF2AK4 EIF2S2 EIF3A EIF3E EIF3H EIF4B EIF4EBP1 EIF4ENIF1 EIF4G1 EIF4G3 EIF5B ELAVL1 ELF4 ELK1 EMD EML4 EMX2 ENAH ENC1 ENO1 EPB41 EPB41L2 EPB41L5 EPHA2 EPN1 EPN3 EPPK1 EPS15L1 EPS8L1 EPS8L2 ERBB4 ERBIN ERCC6L ERF ESCO1 ESCO2 ESF1 ESS2 ESYT2 EVA1A EXO1 EXOC4 EYA4 EZH2 FAM110B FAM111A FAM117B FAM171A1 FAM53C FAM91A1 FARP1 FAS FASN FAT1 FBLIM1 FBXO42 FBXO46 FCHO2 FHOD1 FIGN FILIP1 FILIP1L FIP1L1 FKBP5 FLG FLII FLNA FLNB FLNC FNBP1L FOSL2 FOXO1 FOXO3 FRY FTSJ3 FUBP3 FYN FZD6 GAPDH GAPVD1 GART GAS2L1 GAS2L3 GATAD2B GCFC2 GDI2 GFPT1 GIGYF1 GLCCI1 GLI3 GLIS3 GNAS GON4L GPBP1L1 GPHN GPN1 GPRIN1 GRB10 GRIPAP1 GSDMD GTF2I GTSE1 GZF1 H1-10 H1-5 HABP4 HAUS6 HCFC1 HDAC7 HDGF HEATR6 HECTD1 HMGA1 HMGA2 HMGN3 HNRNPK HNRNPL HNRNPUL2 HP1BP3 HSF1 HSP90AB1 HSPA14 HUWE1 ICE1 IFT43 IGF2BP2 IKBKG IL17RA IL1RAP INCENP ING5 INPP5E INPPL1 INTS13 INTS5 IQGAP1 IQGAP3 IRF2BP1 IRF2BP2 IRS2 ITSN1 JCAD JPH2 JPT1 JUP KALRN KANK2 KATNIP KAZN KCTD12 KDM2A KDM2B KIAA0319L KIAA1217 KIF13B KIF1B KIF20B KIF21A KIF4A KIFC1 KIFC3 KIRREL1 KLC1 KLC2 KLC4 KLRG2 KMT2B KMT2C KMT2D KPNA2 KRT18 KRT19 KRT4 KRT5 KRT6A KRT8 KRTCAP2 LAD1 LARP1 LARP4 LARP6 LBH LBR LCA5 LDLRAP1 LEMD2 LEMD3 LIG1 LIMA1 LIMCH1 LIPE LLGL2 LMCD1 LMNA LMNB1 LMO7 LMOD1 LPAR3 LPP LRCH3 LRCH4 LRRC8A LRRFIP1 LSR LUZP1 MACF1 MACIR MACO1 MACROH2A1 MAF1 MAGED2 MAP1B MAP1S MAP2 MAP3K2 MAP4 MAP4K3 MAP7D1 MAP7D2 MAPK1 MAPK3 MAPKAP1 MAPKAPK5 MARCKS MARCKSL1 MARF1 MARK2 MAST3 MASTL MAVS MBD1 MBOAT7 MCM3 MCMBP MED1 MED24 MED26 MEF2D MEIS1 MET METTL2B MGA MGMT MIA2 MIB2 MICAL3 MICALL1 MICALL2 MIDEAS MINK1 MIS18BP1 MKI67 MLLT11 MOB1B MON1B MORF4L2 MOV10 MPHOSPH6 MPZL1 MREG MRPL9 MSH6 MSL1 MTCL1 MTDH MTFR1L MTMR12 MTMR6 MTOR MTPN MVB12A MXRA7 MYBBP1A MYC MYH10 MYH9 MYL9 MYLK MYO18A MYO9B N4BP1 N4BP2 NAB1 NADK NAGK NAP1L1 NAPA NAPRT NASP NAV1 NAV2 NCAPD3 NCAPH NCBP3 NCKAP5L NCOA2 NCOA7 NCOR2 NDC1 NDRG1 NDRG2 NECAP2 NECTIN2 NEDD4L NEK9 NELFE NEO1 NES NEXN NFIA NFIB NFIX NFKB1 NHERF1 NHSL3 NIBAN1 NIFK NKAP NMD3 NMNAT1 NMT1 NOL4L NOL8 NOLC1 NONO NOP2 NOP56 NOTCH2 NPHP4 NPM1 NRBF2 NRBP2 NSFL1C NSUN5 NUAK1 NUCKS1 NUCLEOLIN NUFIP2 NUMA1 NUP188 NUP205 NUP214 NUP35 NUP50 NUSAP1 OCIAD1 OIP5 ORC1 ORC6 OSBP OSBPL1A OTUD5 OTUD7B OXR1 PABPC1 PACS1 PAICS PAK1IP1 PAK2 PAK4 PAK6 PALLD PALS1 PANK2 PAPOLA PARD3 PARD3B PARD6B PARP10 PARP12 PAWR PBK PBXIP1 PCDH1 PCDH7 PCM1 PCNT PCYT1A PDCD4 PDLIM2 PDLIM4 PDLIM5 PDLIM7 PDPK1 PDS5A PDS5B PDXDC1 PDZD2 PEA15 PEAK1 PFKFB2 PFKP PGM3 PGM5 PGRMC2 PHACTR4 PHF2 PHF8 PHIP PHLDB1 PHLDB2 PHRF1 PI4KB PIEZO1 PIK3R2 PITPNM1 PITPNM3 PKN2 PKP2 PKP4 PLA2G4A PLCG1 PLCL1 PLEC PLEKHA4 PLEKHA6 PLEKHF1 PLEKHF2 PLEKHG1 PLEKHG2 PLEKHG4B PLEKHG5 PLEKHH2 PLEKHM3 PLEKHN1 PLEKHO2 PLPP3 PNKP PNMA8A PNPLA2 PNPLA6 POLA2 POLD3 POLDIP3 POLR1F POLR2M POU2F1 PPA2 PPAN PPFIA1 PPFIBP1 PPL PPP1R12A PPP1R12B PPP1R13B PPP1R13L PPP1R14A PPP1R35 PPP1R3D PPP1R9A PRDX6 PRKAA2 PRKAG2 PRKAR2A PRKAR2B PRKCD PRKCE PRKCI PRKCQ PRKCZ PRKD1 PRKD2 PRKDC PROSER2 PRPSAP1 PRR11 PRR5L PRRC2A PRRC2C PSMA5 PSMC1 PSMD1 PSMD2 PSMF1 PSRC1 PTBP3 PTDSS1 PTGES3 PTPN1 PTPN13 PTPN14 PTPRA PUM1 PUM2 PURA PXN PYGO2 R3HCC1 R3HDM2 RAB11FIP1 RAB11FIP2 RAB11FIP5 RAB3IP RABEP1 RABGAP1L RABL6 RACGAP1 RAD18 RAD23B RAD50 RAF1 RAI14 RALGAPA1 RALGAPA2 RALGAPB RALGPS2 RANBP1 RANBP2 RAP1GAP RAPGEF1 RAPGEF2 RAPGEF3 RAPGEF6 RAPH1 RASAL2 RASSF8 RB1 RBBP8 RBL1 RBL2 RBM17 RBM34 RBM39 RBM4 RBMXL1 RBSN RECQL4 REEP1 RELB RELCH REPS1 RERE RETREG2 RFFL RFX3 RGCC RHPN1 RHPN2 RICTOR RIF1 RIPK4 RIPOR1 RIPOR2 RIPOR3 RLIM RMP64 RNASEH1 RNF19A RNF34 RO60 RPAIN RPAP1 RPL12 RPL17 RPL18 RPL4 RPLP2 RPRD1A RPS2 RPS27 RPS3A RPUSD2 RRBP1 RRM2 RRP1B RTF1 RTKN RYBP SACK1B SACK1H SACS SAFB2 SAMHD1 SAR1A SASH1 SCAF1 SCEL SCRIB SEC16A SEC24B SEC31A SEPTIN10 SEPTIN5 SEPTIN9 SERBP1 SET SETMAR SETX SF3A1 SFPQ SGPP1 SH2D4A SH2D5 SH3BP4 SH3BP5L SH3KBP1 SH3PXD2A SHB SHROOM3 SIK2 SIK3 SIPA1L1 SIPA1L2 SIPA1L3 SIRT1 SKA3 SKIC2 SLAIN2 SLBP SLC1A5 SLC35B2 SLC38A1 SLC39A10 SLC4A1AP SLC4A2 SLC4A7 SLC9A1 SLIRP SMAP2 SMARCA1 SMARCC1 SMC4 SMN1 SNRK SNRNP200 SNTB1 SNX17 SORBS1 SORBS2 SORBS3 SOX13 SOX5 SOX6 SP100 SP110 SPAG9 SPAST SPATA2 SPATS2L SPECC1 SPEG SPICE1 SPINDOC SPRY1 SPTBN1 SQSTM1 SRFBP1 SRRM2 SRSF9 SSBP3 SSH2 STAU2 STIM1 STIP1 STK11IP STK26 STK38L STMN1 STON2 STRN3 STX7 SUCO SUGP1 SUGP2 SURF6 SUZ12 SVIL SYNC SYNE1 SYNJ2 SYNM SYNPO SYNPO2 SYNRG SYTL4 TAB2 TACC2 TACC3 TAF3 TANC1 TANC2 TANK TARBP2 TASOR2 TBC1D1 TBC1D15 TBC1D22B TBC1D23 TBC1D4 TBCC TEAD3 TES TFAP2C TFAP4 TFEB TGFB1I1 TGM1 THOC1 THRAP3 TIAM1 TIMELESS TJAP1 TJP1 TJP2 TJP3 TK1 TKT TLE3 TLN1 TLN2 TMBIM1 TMEM131 TMEM139 TMEM237 TMEM51 TMF1 TMPO TMUB1 TMX2 TNC TNIP1 TNS1 TNS2 TNS3 TOP2A TOR1AIP2 TOR4A TP53 TP53BP2 TP53I11 TPD52 TPD52L1 TPD52L2 TPMT TPR TRAF4 TRAK1 TRAPPC10 TRAPPC14 TRIM2 TRIM28 TRIO TRMT1 TRPS1 TRUB1 TSC1 TSC2 TSC22D4 TSEN54 TTC28 TTC33 TTC7B TTYH3 TUBA1C TWF1 UACA UBAP1 UBE2J1 UBE4B UFD1 ULK1 UNC13D UNC45A UNG URI1 USP10 USP14 USP15 USP16 USP28 USP36 USP6NL USP9X UTRN VCL VCPIP1 VDAC1 VDAC2 VIM VPS50 WAPL WASL WDCP WDR46 WDR47 WDR59 WDR7 WDR75 WDTC1 WWC1 WWP2 XRN1 XRN2 YAP1 YTHDC2 ZBTB21 ZC3H18 ZC3H4 ZC3HAV1 ZC3HC1 ZCCHC8 ZFAND3 ZFC3H1 ZFPM2 ZKSCAN1 ZMYND8 ZNF106 ZNF219 ZNF250 ZNF318 ZNF362 ZNF395 ZNF423 ZNF462 ZNF609 ZNF618 ZNF687 ZNHIT6 ZRANB2 ZYX
Column: 41598_2025_26913_MOESM1_ESM.xlsx-S2_KURAMOCHi_vs_other_Phospho-Unnamed_3

Genes (367): AAMDC AARS1 ABLIM1 ACO1 ACO2 ACOX1 ACTN4 ACYP2 AGPAT2 AHCTF1 AHNAK2 AHSG AKAP11 AKAP8L AKR1C3 AKT1 ALDH5A1 ALG2 ALPL APOE ARFIP2 ARHGEF17 ARHGEF5 ARHGEF6 ARMC8 ASAP3 ASCC2 ASNS ASPH ATP2A2 ATPAF2 BAG2 BAZ2A BCS1L BDH1 BOLA1 BRD4 BST2 C1RL CACNA2D1 CACTIN CAD CALU CARMIL1 CARS1 CC2D1A CC2D1B CCDC25 CCN1 CCN2 CD109 CD59 CDC27 CDH2 CEP170B CHCHD1 CHD2 CHMP3 CIAO2A CKAP2 CKS2 CLDN1 CLPB CNPY3 COL18A1 COL3A1 COL4A1 COL4A2 COL6A1 COLGALT1 COPS7A COX15 COX4I1 COX5B COX6C CP CPOX CRTAP CSPG4 CTHRC1 CTSB CTTNBP2NL DENND4C DHCR24 DHCR7 DHFR DHX30 DIP2B DNAJC16 DPEP3 DPY19L3 DRAP1 DRG1 DSN1 DSP DYNC1H1 DYNC1LI2 EAPP ECE1 ECI2 EEF2K EFNB2 EFNB3 EHD2 EHD3 EI24 EIF2A EMC1 ENG EPPK1 EPRS1 EXOSC7 F11R FAM111A FAM234A FASTKD5 FBXW9 FTH1 FTL FTSJ1 G6PD GALNT7 GBP1 GCC1 GCLM GCSH GGT7 GLG1 GLRX3 GOLIM4 GOLM1 GPKOW GRPEL2 GTF3C3 H1-1 H1-4 HDGFL2 HEG1 HLA-C HMG20A HMGCR HNRNPD HSPA2 HSPA9 HTT HUWE1 IDI1 IFT88 IGFBP7 IGSF8 IMPA1 INAVA INCENP INTS12 IREB2 ISOC1 ITM2C JUP KCTD12 KDM3B KDM5B KHDRBS1 KIF16B KIF1B KLHDC3 KLRG2 KRAS LAMTOR2 LAMTOR4 LDB1 LGMN LLGL1 LMAN2 LONP1 LPCAT2 LRCH4 LRP1 LRPAP1 LRPPRC LRRC42 LRRK1 LSG1 LSM8 LSS LTN1 LYPD1 LYPLA2 MAIP1 MANF MAP1B MAP4K3 MAPK9 MDK MED21 MEN1 METAP2 MMP14 MOB4 MRPL30 MRPL48 MSH6 MTARC1 MTERF3 MTG1 MTHFD1L MTHFD2 MTX3 MYOF NAA10 NAA20 NAA50 NDUFA11 NDUFA5 NDUFB7 NDUFS6 NELFCD NEO1 NGLY1 NIBAN1 NIPBL NPM3 NPTN NQO1 NSD2 NSMCE2 NT5DC2 NUDCD3 NUDT19 OAT OBI1 OGT OPN1SW ORC3 P3H1 P4HA2 PAPOLA PCK2 PCTP PDLIM4 PDPK1 PELO PGM5 PHF10 PHGDH PIGK PIP4P1 PKP2 PLA2G15 PLCB3 PLD3 PLEKHG3 PLEKHG4B PLEKHO2 PMPCA POLG POLR1A POLR2F PPCDC PPM1A PPM1F PPP1R12B PPP2R2A PPP6R1 PRKCSH PRMT3 PRPS2 PSAP PSPH PTGFRN PXDN QSOX2 R3HDM1 RAB18 RAB19 RAB3GAP2 RACGAP1 RBBP5 RLF RMDN3 RMND5A RNF220 RPL26L1 RPS19BP1 RSF1 RTF1 SACK1D SALL2 SAR1A SAYSD1 SDF4 SDHA SEC61A1 SEMA7A SEPHS1 SERPINE2 SETX SFT2D2 SLAIN2 SLC12A2 SLC1A5 SLC25A33 SLC2A1 SLC30A7 SLC34A2 SLC39A1 SLC3A2 SLC7A5 SMAD5 SMG9 SNCA SP100 SPATA20 SPON1 SPOUT1 SQSTM1 SRSF9 SSH3 STAT5B STK10 STX4 SURF2 SURF6 SYMPK SYNJ2BP TCAF1 TEAD1 TFRC TGOLN2 THAP11 THEM4 THY1 TLE1 TMED7 TMEM126A TMEM230 TMEM258 TMSB4X TNK1 TOM1L2 TRAF7 TSC22D1 TSLIG3B TSPAN3 TSPAN7 TTYH3 TUBGCP2 TXNDC17 TXNIP TXNL1 TXNRD1 UBE2G2 UBXN7 UCHL3 UQCC2 URI1 UTP11 VIRMA VPS39 VPS8 WARS1 WDR26 WLS YBX3 ZC3H13 ZC3HAV1L ZHX1 ZNF217
Column: 41598_2025_26913_MOESM1_ESM.xlsx-S3_C26A6_treated-Unnamed_3

Genes (561): ABI1 ABI2 ABL1 ABL2 ABLIM1 ABR ADAM9 ADD1 ADD3 ADGRL2 AFAP1L2 AFDN AGFG1 AHCTF1 AHDC1 AHNAK AKAP12 AKAP13 AMOTL2 AMPD2 ANK2 ANK3 ANKLE2 ANKRD17 ANKRD27 ANKRD28 ANKS1A ANXA2 APBB2 APIP ARAP1 ARFGAP1 ARFGEF1 ARFGEF2 ARHGAP21 ARHGAP23 ARHGAP24 ARHGAP29 ARHGAP35 ARHGEF12 ARHGEF16 ARHGEF2 ARHGEF26 ARHGEF35 ARHGEF40 ARHGEF5 ARID1A ARID2 ASAP1 ASF1A ASPM ATF2 ATF7IP ATG16L1 ATG2B ATP2B1 ATRX ATXN1L AUTS2 BACC1 BAG3 BAIAP2 BAIAP2L1 BAIAP2L2 BCAR1 BCL11A BCL7C BCL9L BCLAF1 BCR BPTF BRAF BSG BTF3 BUB1 C1orf226 CALD1 CAMSAP1 CAMSAP2 CAMSAP3 CARMIL1 CASKIN2 CAVIN1 CAVIN2 CBL CC2D1A CCDC6 CCDC88A CCDC88C CCM2 CD2AP CDC42EP1 CDC42EP4 CDCA3 CDK14 CDK18 CELSR3 CENPF CEP152 CEP170 CGN CHAF1A CHAMP1 CHD8 CHMP4B CIC CLASP1 CLASP2 CLDN12 CLIP1 CLSPN CNNM4 CNOT12 COPB2 CREB1 CRIP2 CRK CRTC1 CTNNB1 CTNND1 CTTNBP2NL DAG1 DAXX DBNL DCDC2 DCP1A DDX20 DDX3X DDX54 DENND2A DENND4C DIAPH3 DIP2B DLG1 DLGAP5 DMWD DNAJB6 DOCK4 DOCK7 DOT1L DYRK1A EDC4 EEF2 EFNB1 EFR3A EGFR EHBP1 EIF4EBP2 EIF4G2 EIF4H EPB41 EPB41L2 EPN1 EPS8L1 ERBB2 ERBIN ERCC6 ESYT2 ETV6 EXOC7 FAM117B FAM53C FBLIM1 FBRSL1 FBXL20 FCHO2 FGD1 FILIP1 FLNA FLNC FNBP1 FOSL2 FOXK1 FOXK2 FOXO1 FRMD5 FXR1 FXR2 GAPVD1 GATA2 GATAD2A GBF1 GIGYF1 GIT1 GORASP2 GPI GRAMD2B GTF2F1 H1-10 H1-5 HBS1L HDAC4 HERC1 HNRNPA2B1 HNRNPU HOXB4 HSPB6 HTT ILF3 INCENP INPP5F IQGAP3 IRF2BP1 IRF2BP2 IRF2BPL ISL1 ITPR3 ITPRID2 JADE3 JPH2 JPT2 JUN JUP KANK2 KATNIP KDM2A KIAA1217 KIF22 KLC4 KLRG2 KMT2B KPNA2 KRT18 KRT8 KSR1 LARP1 LBH LDLRAP1 LIG1 LMNA LNPK LPP LRCH4 LRRFIP2 LSR LUC7L2 LUZP1 LZTS1 MACF1 MACROH2A1 MAF1 MAML1 MAP1A MAP1B MAP1S MAP2 MAP3K11 MAP3K4 MAP3K7 MAP4 MAP4K4 MAP7D1 MARCKSL1 MARK4 MDC1 MECOM MED1 MEF2D METTL3 MIA2 MICALL1 MIDEAS MINK1 MKI67 MLF2 MOCS2 MPDZ MRGBP MTA1 MTDH MTMR12 MTMR2 MTSS2 MYADM MYLK MYO18A MYO9B NAA10 NAV1 NAV2 NCKAP5L NCOA2 NCOA3 NCOA7 NCOR1 NCOR2 NECAP1 NES NFATC2IP NFATC4 NFIA NFIC NFKB1 NHERF1 NHSL2 NHSL3 NIBAN2 NOLC1 NOTCH2 NPM1 NRBP1 NRBP2 NUCKS1 NUCLEOLIN NUMA1 NUP133 NUP153 NUP214 NUP98 NUSAP1 OSBPL11 OTUD4 PABIR1 PABIR2 PAK2 PALLD PALM2AKAP2 PANK2 PARD3 PARD3B PATL1 PCNP PCNX3 PDLIM1 PDLIM5 PDS5B PEA15 PEAK1 PFKFB2 PGAM1 PHACTR4 PHC3 PHIP PHLDB1 PHLDB2 PI4KB PIAS1 PIEZO1 PKP4 PLEC PLEKHA1 PLEKHA2 PLEKHA4 PLEKHA5 PLEKHA6 PLEKHA7 PLEKHG1 PLEKHG2 PLIN3 PLXDC2 PML PNKP PNPLA6 PPFIA1 PPP1CA PPP1CB PPP1R10 PPP1R11 PPP1R12A PPP1R12B PPP1R13B PPP1R13L PPP1R14A PPP1R3D PPP6R3 PRKCD PRKD1 PRKD2 PRP4K PRR5L PRRC2A PSRC1 PTPN1 PTPN13 PTPN14 PUM1 PUM2 PXN QSER1 RAB11FIP5 RABEP1 RAI1 RAI14 RALGAPB RANBP2 RAP1GAP RAPGEF2 RAPH1 RASAL2 RB1 RB1CC1 RBL1 RBM15 RBM17 RBM23 RBM39 RBMX REEP3 RERE RFFL RFX1 RGS3 RHBDF1 RHPN2 RICTOR RIF1 RING1 RIOK1 RIPOR1 RNF2 ROBO1 RPLP2 RPS6KA1 RREB1 RRP1B RRP36 RRP8 S100A16 SACK1H SAFB2 SAMD4B SCML2 SCRIB SEC22B SEPTIN10 SEPTIN7 SEPTIN9 SF1 SF3B1 SH2D4A SH3BP1 SH3D19 SHB SHROOM3 SIK2 SIK3 SIPA1 SIPA1L2 SIPA1L3 SKIC2 SLAIN2 SLC12A2 SLC4A2 SLC9A1 SMARCA5 SMARCC1 SNTB1 SNTB2 SNW1 SORBS1 SPAG9 SPECC1 SPECC1L SPHK2 SPINDOC SPTBN1 SQSTM1 SRFBP1 SRRM1 SRRM2 SRSF11 SRSF9 SSBP3 SSH3 STARD13 STAT3 STAU2 STIM2 STK10 STMN1 STOML2 STRA6 STRIP1 SUGT1 SURF6 SVIL SYNPO SYNRG TAB2 TAF7 TANC1 TASOR TASOR2 TBC1D10A TBC1D22A TBCEL TCF20 TFEB TGFB1I1 THOC2 THRAP3 TIAM1 TJAP1 TJP1 TLN2 TMEM131 TMEM139 TMEM209 TMEM51 TMPO TNC TNRC6B TNS1 TNS2 TNS3 TOM1 TOX4 TP53BP1 TP53BP2 TPR TRIM28 TRIM32 TRIM56 TRIP10 TRPM7 TRPT1 TSC1 TSC2 TSLIG2 TTLL12 UBAP1 UBAP2L UBE2J1 UBE4B UBN2 UCK1 UFD1 UNC5C UNKL UPF1 USP14 UVRAG VCPIP1 VIM VIPAS39 VIRMA WASF2 WDR44 WDR62 WDR77 WIZ YAP1 YRDC ZC3H18 ZC3HAV1 ZC3HAV1L ZC3HC1 ZDHHC5 ZMYM3 ZMYM4 ZMYND8 ZNF106 ZNF185 ZNF281 ZNF318 ZNF362 ZNF423 ZNF462 ZNF800 ZNRF1 ZYX
Column: 41598_2025_26913_MOESM1_ESM.xlsx-S4_C26A6_treated_Phospho-Unnamed_3

Paper: PMC12647655 (part 1 of 2)
